Paper: PMC7994667
Gene lists read by software from the paper's tables and supplementary files (Rummagene). Names were converted to human gene symbols, whatever the organism studied; row order is not kept.

Column: 41467_2021_22181_MOESM14_ESM.xlsx-Fig3H-Fig_3H
Genes (13): AARS1, CARS1, DARS1, HARS1, IARS1, KARS1, LARS1, NARS1, RARS1, TARS1, VARS1, WARS1, YARS1

Column: 41467_2021_22181_MOESM14_ESM.xlsx-Fig3H-Unnamed_15
Genes (12): AARS2, DARS2, EARS2, HARS2, IARS2, LARS2, NARS2, PARS2, RARS2, SARS2, VARS2, YARS2

Column: 41467_2021_22181_MOESM14_ESM.xlsx-SupplFig3E-SupFig3E-Boxplots
Genes (478): AARS2, ABCB6, ABCE1, ABCG2, ABHD10, ACAA2, ACAD11, ACAD9, ACADL, ACADM, ACADS, ACADSB, ACADVL, ACAT1, ACBD3, ACO2, ACOT13, ACOT9, ACP6, ACSF2, ACSL1, ACSL3, ACSL4, ADPRS, AFG1L, AFG2A, AFG3L2, AGK, AIFM1, AK2, AK4, AKAP1, AKAP10, ALAS1, ALDH18A1, ALDH1B1, ALDH2, ALDH4A1, ALDH5A1, ALDH6A1, ALDH7A1, AMACR, AMT, APEX1, APOO, APOOL, ARL2, ATF2, ATP5F1A, ATP5F1B, ATP5F1D, ATP5F1E, ATP5MG, ATP5MK, ATP5PB, ATP5PF, ATP5PO, ATPAF2, AUH, BAX, BCAT2, BCKDHA, BCKDHB, BCKDK, BCL2L1, BCL2L13, BCS1L, BDH1, BID, BOLA1, C1QBP, CBR4, CCDC90B, CDK1, CHCHD3, CHCHD4, CHCHD6, CIAPIN1, CISD1, CISD2, CISD3, CLIC4, CLPB, CLPP, CLPX, CLYBL, CMC1, COASY, COQ6, COQ9, COX17, COX4I1, COX5A, COX5B, COX6B1, COX6C, COX7A1, COX7A2, COX7A2L, COX7C, COXFA4, CPOX, CPT1A, CPT2, CS, CYB5B, CYB5R3, CYC1, DAP3, DARS2, DBT, DDAH2, DDX1, DDX21, DDX28, DDX3X, DECR1, DEGS1, DGUOK, DHFR, DHODH, DHTKD1, DHX30, DHX36, DLAT, DLD, DLST, DNA2, DNAJA1, DNAJA3, DNAJC11, DYNLL1, EARS2, ECH1, ECHDC2, ECHS1, ECI1, ECSIT, ELAC2, ENDOG, ERAL1, ETFA, ETFB, ETFDH, ETHE1, FAM162A, FARS2, FASTKD2, FASTKD4, FDX1, FDX2, FDXR, FECH, FEN1, FIS1, FKBP4, FKBP8, FOXRED1, FPGS, FXN, GADD45GIP1, GCAT, GCDH, GCSH, GFER, GFM1, GFM2, GHITM, GLDC, GLOD4, GLRX5, GLS, GLS2, GLUD1, GLUL, GOLPH3, GOT2, GPD2, GPX4, GRPEL1, GRPEL2, GRSF1, GSR, GSTP1, GTPBP3, GUF1, HADH, HADHA, HADHB, HAGH, HARS2, HAX1, HCCS, HIBADH, HIBCH, HINT2, HK1, HMGCL, HSCB, HSD17B10, HSPA9, HSPD1, HSPE1, HTRA2, IARS2, IDH2, IDH3A, IDH3G, IMMT, ISCA2, ISCU, IVD, KANK2, L2HGDH, LACTB2, LARS2, LETM1, LIAS, LONP1, LPIN1, LRPPRC, MAOA, MAVS, MCAT, MCCC1, MCCC2, MCL1, MDH2, ME2, MECR, MFF, MFN1, MIPEP, MMUT, MPST, MRPL1, MRPL11, MRPL12, MRPL13, MRPL15, MRPL16, MRPL17, MRPL18, MRPL19, MRPL2, MRPL20, MRPL21, MRPL22, MRPL23, MRPL24, MRPL27, MRPL28, MRPL3, MRPL30, MRPL37, MRPL39, MRPL4, MRPL40, MRPL41, MRPL43, MRPL44, MRPL45, MRPL46, MRPL47, MRPL48, MRPL49, MRPL50, MRPL53, MRPL55, MRPL58, MRPL9, MRPS10, MRPS15, MRPS16, MRPS2, MRPS22, MRPS23, MRPS24, MRPS26, MRPS27, MRPS28, MRPS30, MRPS31, MRPS34, MRPS35, MRPS5, MRPS6, MRPS7, MRPS9, MRRF, MSTO1, MTG1, MTHFD1L, MTHFD2, MTO1, MTOR, MTPAP, MTX1, MTX2, MYG1, NAXE, NDUFA10, NDUFA11, NDUFA12, NDUFA13, NDUFA2, NDUFA3, NDUFA5, NDUFA6, NDUFA7, NDUFA8, NDUFA9, NDUFAB1, NDUFAF1, NDUFAF2, NDUFAF4, NDUFB10, NDUFB4, NDUFB5, NDUFB7, NDUFB8, NDUFB9, NDUFS1, NDUFS2, NDUFS3, NDUFS4, NDUFS5, NDUFS6, NDUFS7, NDUFS8, NDUFV1, NDUFV2, NDUFV3, NFS1, NFU1, NGRN, NIT1, NLN, NNT, NOA1, NSUN4, NUDT9, OAT, OGDH, OGT, OPA1, OXA1L, OXCT1, OXR1, PAM16, PARK7, PARL, PARS2, PCCA, PCCB, PCK2, PDE12, PDHA1, PDHB, PDHX, PDK1, PDK3, PDPR, PFDN2, PGAM5, PHB1, PHB2, PI4K2A, PITRM1, PMPCA, PMPCB, PNPT1, POLRMT, PPA2, PPIF, PPP1CC, PPP6C, PRDX3, PRDX5, PRODH, PTCD1, PTCD2, PTCD3, PTRH2, PUS1, PYCARD, PYCR1, PYCR2, QRSL1, QTRT2, RAB11FIP5, RAD51, RAD51C, RARS2, RCC1L, RDH13, REXO2, RHOT1, RHOT2, RIDA, RIPK3, RMND1, RPS3, RPS6KB1, RTN4IP1, SAMM50, SARS2, SCO1, SCP2, SDHA, SDHB, SFXN1, SH3GLB1, SHC1, SHMT2, SIRT1, SLC25A1, SLC25A11, SLC25A13, SLC25A15, SLC25A20, SLC25A3, SLC25A4, SLC25A5, SOD2, SORD, SPG7, SRC, SSBP1, STOML2, SUCLA2, SUCLG1, SUCLG2, SUPV3L1, SURF1, TACO1, TARS2, TFAM, TFB1M, TIMM10, TIMM13, TIMM23, TIMM44, TIMM50, TIMM8B, TIMM9, TMEM11, TOMM22, TOMM34, TOMM40, TOMM70, TRAP1, TRIAP1, TRMT5, TRNT1, TSFM, TST, TXN2, TYMS, UBA1, UNG, UQCRB, UQCRC1, UQCRC2, UQCRFS1, UQCRH, UQCRQ, USP15, VARS2, VAT1, VDAC1, VDAC3, VPS13C, WDR26, XPNPEP3, YARS2, YME1L1, YRDC

Column: 41467_2021_22181_MOESM14_ESM.xlsx-SupplFig3E-Unnamed_4
Genes (176): ABCB6, ACBD3, AIMP1, AP1B1, AP1G1, AP1M1, AP1M2, AP3B1, AP3D1, AP3M1, AP3S2, AP4E1, APOO, ARAP1, ARCN1, ARF4, ARF5, ARF6, ARFGAP1, ARFGAP2, ARFGAP3, ARFGEF2, ARFRP1, ARHGAP21, ARHGAP32, ARHGEF2, ARL1, ARL3, ASAP2, ATP7A, BICD2, BIRC6, BPNT2, BST2, CALU, CBL, CDC50A, CDH1, CDK5RAP2, CERT1, CLASP2, COG1, COG2, COG3, COG4, COG5, COG6, COG7, COPA, COPB1, COPB2, COPE, COPG2, COPZ1, COQ6, CORO7, CUL3, CUL7, DBI, DBNL, DDHD2, DHCR24, DPY30, ERGIC1, EXOC3, FBXW8, GABARAPL2, GAK, GALNT1, GALNT2, GANAB, GCC1, GDI1, GGA1, GGA2, GGA3, GLG1, GLIPR2, GNPNAT1, GOLGA2, GOLGA4, GOLGA5, GOLGA7, GOLM1, GOLPH3, GOPC, GPR107, GRB2, HCK, HOOK3, HS2ST1, IFT20, KBTBD8, KIF20A, LLGL1, LMAN1, LMAN2, LRPAP1, MACF1, MAN2A1, MCFD2, MOB4, MTOR, MYO18A, MYO6, NEDD4L, NRAS, NSFL1C, NUCB1, NUCB2, OSBP, OSBPL11, OSBPL9, PDCD10, PI4K2A, PICALM, PIK3C2A, PITPNB, POFUT2, PRMT5, PRRC1, PTGES2, PTGFRN, RAB10, RAB11FIP5, RAB14, RAB21, RAB2A, RAB34, RAB8A, RER1, RHEB, ROCK1, SCFD1, SCYL1, SDF4, SEC14L1, SEC16A, SEC22B, SH3GLB1, SNAP29, SNX1, SNX9, SORL1, STMN2, STX12, STX18, SURF4, SYAP1, TBC1D23, TJAP1, TM9SF4, TMCO1, TMED10, TMED2, TMED5, TMED9, TMEM115, TMEM165, TMEM87A, TMF1, TRAPPC2L, TRAPPC3, TRAPPC4, TRIP10, TSNAX, UBA5, USO1, VCPIP1, VPS41, VPS45, VPS52, VPS53, WDR11, YKT6, ZDHHC13

Column: 41467_2021_22181_MOESM14_ESM.xlsx-SupplFig3E-Unnamed_8
Genes (1558): AAAS, AATF, ABCF1, ABI1, ABT1, ACOT13, ACTL6A, ACTN4, ACTR2, ACTR3, ACTR5, ACTR6, ACTR8, ADAR, ADI1, ADK, ADNP, ADPRS, ADRM1, AEBP2, AEN, AFF4, AGFG1, AHCTF1, AIFM1, AIMP1, AIMP2, AKAP13, AKAP8, AKAP8L, AKIRIN2, AKT2, ALDH7A1, ALKBH5, ALYREF, ANAPC13, ANKRD17, ANKRD28, ANLN, ANP32A, ANP32B, ANP32E, ANXA1, ANXA11, APEX1, API5, APPL1, AQR, ARB2A, ARID1A, ARID2, ARID3B, ARID4A, ARID4B, ARIH1, ARIH2, ARL2, ARL3, ARMC8, ARNT, ARPC1A, ARPC1B, ARPC2, ARPC3, ARPC4, ARPC5, ARRB2, ASCC1, ASCC2, ASCC3, ASF1A, ASH2L, ASPM, ASPSCR1, ATAD2, ATE1, ATF2, ATF7IP, ATM, ATRX, AURKB, BAG1, BAG3, BAG6, BANF1, BANP, BAP1, BAZ1A, BAZ2A, BCAS2, BCCIP, BCL2L1, BEND3, BICD2, BIRC5, BLM, BOLA2, BOP1, BRCA1, BRCA2, BRCC3, BRD2, BRD4, BRD7, BRD8, BRIX1, BRWD1, BTF3, BUB1, BUB1B, BUB3, BUD13, BUD31, BYSL, C1D, C1QBP, CACYBP, CAD, CALCOCO1, CAND1, CAND2, CAPG, CARM1, CBFA2T2, CBFB, CBLL1, CBS, CBX1, CBX3, CBX5, CC2D1A, CC2D1B, CCDC134, CCDC86, CCNA2, CCNB1, CCNH, CCNK, CCNT2, CD2BP2, CDC26, CDC27, CDC34, CDC40, CDC45, CDC5L, CDC73, CDCA5, CDCA8, CDK1, CDK12, CDK13, CDK2, CDK4, CDK5, CDK5RAP3, CDK6, CDK7, CDK9, CDKN2AIP, CDYL2, CEBPZ, CELF1, CENPH, CENPP, CENPV, CEP57, CETN2, CETN3, CFL1, CFL2, CGGBP1, CHAF1A, CHAF1B, CHCHD3, CHD1, CHD1L, CHD4, CHEK1, CHEK2, CHFR, CHMP1A, CHMP4B, CHMP7, CHTF18, CHUK, CIAPIN1, CIRBP, CLASRP, CLIC1, CLIC4, CLK3, CLNS1A, CLP1, CMAS, CMPK1, CNOT1, CNOT10, CNOT12, CNOT2, CNOT3, CNOT4, CNOT7, CNOT8, COIL, COMMD1, COMMD10, COMMD3, COMMD4, COMMD8, COMMD9, COPS2, COPS3, COPS4, COPS5, COPS6, COPS7A, COPS7B, COPS8, COTL1, CPNE1, CPNE3, CPSF1, CPSF2, CPSF3, CPSF4, CPSF6, CPSF7, CRBN, CRNKL1, CSE1L, CSNK2A1, CSRP1, CSRP2, CSTF1, CSTF2, CSTF2T, CSTF3, CTBP1, CTBP2, CTCF, CTDP1, CTNNB1, CTNNBL1, CTR9, CUEDC2, CUL3, CUL4B, CWC15, CWC22, CWC27, CXXC1, CXXC5, CYFIP2, DAG1, DAXX, DAZAP1, DBR1, DCAF13, DCAF7, DCAF8, DCK, DCP1A, DCP2, DCPS, DCTN1, DCUN1D1, DDB1, DDX1, DDX11, DDX18, DDX19A, DDX20, DDX21, DDX27, DDX28, DDX31, DDX39B, DDX3X, DDX41, DDX42, DDX46, DDX47, DDX5, DDX50, DDX51, DDX52, DDX54, DDX56, DDX59, DDX6, DEF6, DEK, DERA, DGCR8, DHX15, DHX33, DHX36, DHX8, DHX9, DIDO1, DIMT1, DIS3, DKC1, DLD, DLGAP5, DLST, DMAP1, DNA2, DNAJA1, DNAJB1, DNAJB6, DNAJC17, DNAJC2, DNAJC21, DNAJC7, DNAJC8, DNAJC9, DNMT3A, DNMT3L, DNTTIP2, DPF2, DPPA2, DPPA4, DPY30, DR1, DRAP1, DRG1, DRG2, DROSHA, DSCC1, DSN1, DST, DUSP12, DVL2, DYNLL1, DYRK1A, E2F4, EAPP, EBNA1BP2, ECD, ECSIT, ECT2, EDF1, EED, EEF1A1, EEF1E1, EEF2, EEFSEC, EFTUD2, EHMT1, EHMT2, EIF1AD, EIF2AK2, EIF3A, EIF3E, EIF3G, EIF3K, EIF4A3, EIF4ENIF1, EIF5A, EIF6, ELAC2, ELAVL1, ELL, ELP2, ELP3, EMD, EMG1, ENOPH1, EP300, EP400, EPS15L1, ERCC1, ERCC2, ERCC3, ERF, ERI1, ESCO2, ESF1, ESPL1, ESRRB, ETHE1, EVI5, EWSR1, EXD2, EXOSC1, EXOSC10, EXOSC2, EXOSC3, EXOSC4, EXOSC5, EXOSC6, EXOSC7, EXOSC8, EXOSC9, EZH1, EZH2, FABP5, FAF1, FAM169A, FAM50A, FAM76B, FANCD2, FANCI, FBL, FBXW11, FCF1, FEN1, FERMT2, FIBP, FIGNL1, FKBP3, FKBP4, FKBP5, FLII, FRG1, FSD1, FTO, FTSJ3, FUS, FYTTD1, G3BP1, GABPA, GABPB2, GADD45GIP1, GAR1, GATAD2A, GATAD2B, GCAT, GET3, GINS1, GINS2, GINS3, GINS4, GLE1, GLYR1, GMEB1, GMNN, GNA13, GNAQ, GNL2, GNL3, GNL3L, GON4L, GPKOW, GPN1, GPS1, GPX4, GRB2, GRWD1, GSK3B, GSTP1, GSTT2, GTF2B, GTF2E1, GTF2E2, GTF2F1, GTF2F2, GTF2H1, GTF2H2, GTF2H4, GTF2H5, GTF2I, GTF3C1, GTF3C4, GTF3C5, GTPBP10, GTPBP4, H1-0, H1-1, H1-2, H1-3, H1-4, H1-5, H2AZ2, HAT1, HAX1, HCFC1, HCK, HDAC1, HDAC2, HDAC3, HDAC6, HDGF, HDLBP, HELB, HELLS, HELZ, HEXIM1, HINT1, HIP1, HIRA, HIRIP3, HLTF, HMG20A, HMGA1, HMGB1, HMGB2, HMGB3, HMGN5, HNRNPA0, HNRNPA1, HNRNPA2B1, HNRNPAB, HNRNPC, HNRNPD, HNRNPF, HNRNPH1, HNRNPH2, HNRNPK, HNRNPM, HNRNPU, HNRNPUL1, HNRNPUL2, HP1BP3, HSBP1, HSP90AA1, HSP90AB1, HSPA1A, HSPA8, HSPA9, HSPB1, HSPH1, HTATSF1, HTT, HUS1, HUWE1, IGF2BP1, IGF2BP2, IGF2BP3, IK, ILF2, ILF3, IMP3, IMP4, IMPDH1, IMPDH2, INCENP, ING3, ING4, ING5, INTS1, INTS10, INTS12, INTS2, INTS3, INTS4, INTS5, INTS6, INTS7, INTS8, INTS9, IPO11, IPO4, IPO5, IPO7, IPO8, IPO9, IQGAP1, IRF2BP1, IRF3, ISG20L2, ISY1, ITCH, ITSN1, IVNS1ABP, IWS1, JARID2, JMJD1C, JMJD6, KARS1, KDM1A, KDM2A, KDM3A, KDM3B, KDM4C, KDM5B, KDM5C, KDM6A, KHDRBS1, KHDRBS3, KHSRP, KIF14, KIF18B, KIF20B, KIF22, KIF23, KIF2C, KIF4A, KIFC1, KIN, KNTC1, KPNA1, KPNA2, KPNA3, KPNA4, KPNB1, KRR1, KRT18, KRT8, L3MBTL2, LANCL2, LARP7, LAS1L, LBR, LEO1, LIG1, LIN28A, LMNA, LMNB1, LMNB2, LPIN1, LPP, LRP1, LRPPRC, LRRC34, LRRC59, LRWD1, LSG1, LSM2, LSM3, LSM4, LSM6, LSM7, LUC7L2, LUC7L3, LUZP1, LYAR, MACROH2A1, MACROH2A2, MAD1L1, MAD2L1, MAEA, MAGED1, MAGOHB, MAK16, MAP2K1, MAP2K4, MAPK1, MAPK14, MAPK3, MAPK7, MAPK8, MAPK9, MAPKAPK5, MASTL, MATR3, MAX, MBTD1, MCL1, MCM2, MCM3, MCM3AP, MCM4, MCM5, MCM6, MCM7, MCMBP, MCRS1, MDC1, MED1, MED10, MED14, MED15, MED16, MED17, MED18, MED20, MED22, MED23, MED24, MED25, MED28, MED30, MED4, MED6, MED7, MEN1, METTL1, METTL14, METTL16, METTL3, MGA, MIER1, MIER2, MIF4GD, MKI67, MKLN1, MLF2, MLH1, MMS19, MNAT1, MND1, MOB2, MORC3, MORF4L1, MORF4L2, MOV10, MPHOSPH10, MPHOSPH6, MPHOSPH8, MRI1, MRTO4, MSH2, MSH6, MSI1, MTA1, MTA2, MTAP, MTDH, MTF2, MTOR, MTPN, MVP, MYBBP1A, MYBL2, MYCBP, MYCBP2, MYEF2, MYG1, MYO6, MYOF, N4BP1, NAA10, NAA15, NAA20, NAA30, NAA38, NAA40, NAA50, NACA, NACC1, NAF1, NAMPT, NAP1L1, NAP1L4, NASP, NAT10, NBN, NCAPD2, NCAPG2, NCAPH, NCAPH2, NCBP1, NCBP2, NCK1, NCOA3, NCOR2, NDC80, NDUFA13, NEDD8, NEK7, NEK9, NF2, NFATC2IP, NFRKB, NFS1, NFYB, NFYC, NGDN, NGRN, NHP2, NIF3L1, NIPBL, NKAP, NKRF, NLE1, NMD3, NME1, NMNAT1, NMRAL1, NOB1, NOC3L, NOC4L, NOL10, NOL11, NOL12, NOL6, NOL7, NOL8, NOL9, NOLC1, NOM1, NONO, NOP10, NOP14, NOP16, NOP2, NOP56, NOP58, NOSIP, NPAT, NPEPPS, NPLOC4, NPM1, NPM3, NR2C2AP, NSA2, NSD1, NSFL1C, NSL1, NSMCE1, NSMCE2, NSUN2, NUB1, NUBP1, NUCB2, NUCLEOLIN, NUDC, NUDCD1, NUDT16L1, NUDT21, NUDT5, NUF2, NUFIP1, NUFIP2, NUMA1, NUP107, NUP133, NUP155, NUP160, NUP188, NUP210, NUP214, NUP35, NUP37, NUP42, NUP43, NUP50, NUP54, NUP62, NUP85, NUP88, NUP93, NUP98, NUSAP1, NUTF2, NVL, NXF1, NXN, NXT1, OGDH, OGFOD1, OGFR, OGT, OLA1, ORC1, ORC2, ORC3, ORC4, ORC5, ORC6, OSGEP, OTUD4, OXR1, PA2G4, PABPC1, PAF1, PAFAH1B1, PAK1IP1, PAK2, PAN2, PAPOLA, PARG, PARK7, PARL, PARN, PARP1, PARP2, PASK, PATL1, PAWR, PAXIP1, PBRM1, PCBP1, PCBP2, PCGF2, PCGF6, PCNA, PCNP, PDCD11, PDCD2, PDCD4, PDCD6, PDPK1, PDS5A, PDS5B, PELO, PELP1, PES1, PFDN2, PFDN5, PHAX, PHB2, PHC1, PHF20, PHF23, PHF5A, PHIP, PIAS2, PIAS4, PICALM, PIK3C2A, PIN1, PIN4, PINX1, PIP4K2B, PIR, PITPNC1, PKN1, PKN2, PLAA, PLCB3, PLEKHA2, PLK1, PLRG1, PLSCR1, PMF1, PML, PMS2, PNN, PNO1, POGZ, POLA1, POLA2, POLB, POLD1, POLD2, POLD3, POLDIP2, POLDIP3, POLE, POLE2, POLE3, POLE4, POLR1A, POLR1B, POLR1C, POLR1D, POLR1E, POLR1F, POLR1G, POLR2A, POLR2B, POLR2C, POLR2D, POLR2E, POLR2G, POLR2H, POLR2I, POLR2J, POLR3B, POLR3C, POLR3D, POLR3E, POLR3F, POLR3G, POM121, POU2F1, POU5F1, PPAN, PPID, PPIE, PPIG, PPIL1, PPIL2, PPIL4, PPM1A, PPM1G, PPP1CA, PPP1CB, PPP1CC, PPP1R10, PPP1R7, PPP1R8, PPP1R9B, PPP2CA, PPP2CB, PPP2R5A, PPP2R5C, PPP4C, PPP4R2, PPP5C, PPP6R3, PPWD1, PRKAA1, PRKCD, PRKCI, PRMT1, PRMT5, PRMT6, PRMT7, PRP4K, PRPF18, PRPF19, PRPF3, PRPF31, PRPF38A, PRPF38B, PRPF39, PRPF4, PRPF40A, PRPF6, PRPF8, PRRC2A, PSIP1, PSMA1, PSMA2, PSMA3, PSMA4, PSMA6, PSMA7, PSMB1, PSMB2, PSMB3, PSMB4, PSMB5, PSMB6, PSMB7, PSMC1, PSMC3, PSMC3IP, PSMC4, PSMC5, PSMC6, PSMD10, PSME3, PSME3IP1, PSME4, PSMG2, PSPC1, PTBP1, PTBP2, PTGES2, PTK2, PTMA, PTPN2, PTPN23, PTPN6, PUF60, PURA, PURB, PUS1, PUS7, PWP1, PWP2, PYCARD, PYROXD1, RAB3IP, RACGAP1, RAD18, RAD21, RAD23A, RAD23B, RAD50, RAD51, RAD51C, RAE1, RAI14, RAN, RANBP17, RANBP2, RANBP3, RANBP9, RANGAP1, RAVER1, RB1CC1, RBBP4, RBBP5, RBBP6, RBBP7, RBBP9, RBFOX2, RBM10, RBM12, RBM14, RBM15, RBM17, RBM19, RBM22, RBM25, RBM27, RBM28, RBM34, RBM38, RBM39, RBM42, RBM45, RBM47, RBM5, RBM7, RBMXL1, RBPJ, RBPMS, RCBTB1, RCC1, RCC2, RCL1, RCOR2, RERE, REXO4, RFC1, RFC2, RFC3, RFC4, RFC5, RFX1, RIF1, RMND5A, RNASEH2A, RNASEH2B, RNASEH2C, RNF114, RNF14, RNF17, RNF2, RNF20, RNF40, RNGTT, RNMT, ROCK2, RPA1, RPA2, RPA3, RPAP1, RPF1, RPF2, RPL11, RPL3, RPL5, RPP25, RPP30, RPP38, RPP40, RPRD1B, RPS10, RPS19BP1, RPS27A, RPS3, RPS6KA1, RPS6KA3, RRAGC, RRP1, RRP12, RRP1B, RRP36, RRP8, RRP9, RRS1, RSBN1, RSL1D1, RSL24D1, RSRC1, RTF1, RUVBL1, RUVBL2, RYBP, S100A6, SAAL1, SAE1, SAFB, SAFB2, SALL1, SALL4, SAMD4B, SAMHD1, SAP130, SAP30, SAP30BP, SARNP, SART1, SART3, SBDS, SCAF1, SDAD1, SEC13, SEH1L, SENP1, SENP3, SEPHS1, SERBP1, SET, SETD1A, SETD2, SETD3, SETD6, SETDB1, SETX, SF1, SF3A1, SF3A2, SF3A3, SF3B1, SF3B3, SF3B4, SF3B5, SFN, SFPQ, SFR1, SFSWAP, SGTA, SH2B1, SH3BGRL2, SH3BGRL3, SH3BP1, SHMT2, SHQ1, SIN3A, SIN3B, SIRAL1, SIRT1, SIRT2, SKIC8, SKP2, SLBP, SLC7A6OS, SLTM, SLU7, SMAD2, SMAD4, SMARCA4, SMARCA5, SMARCAD1, SMARCAL1, SMARCB1, SMARCC1, SMARCC2, SMARCD1, SMARCE1, SMC1A, SMC2, SMC3, SMC4, SMC5, SMC6, SMG1, SMG5, SMG6, SMG7, SMNDC1, SMU1, SMYD2, SND1, SNF8, SNRNP200, SNRNP27, SNRNP40, SNRNP48, SNRNP70, SNRPA, SNRPA1, SNRPB, SNRPB2, SNRPC, SNRPD1, SNRPD2, SNRPD3, SNRPF, SNRPG, SNW1, SNX6, SOD1, SON, SPAG7, SPC24, SPC25, SPIN1, SQSTM1, SRC, SREK1, SRGAP2, SRP68, SRPK1, SRPK2, SRRM1, SRRM2, SRRT, SRSF1, SRSF10, SRSF2, SRSF3, SRSF4, SRSF5, SRSF6, SRSF7, SRSF9, SSB, SSRP1, SSU72, STAG1, STAG2, STAT1, STAT2, STAT3, STIP1, STK24, STK3, STK38, STK4, STRADA, STRAP, STUB1, SUB1, SUDS3, SUFU, SUGP1, SUGT1, SUMO1, SUMO3, SUPT5H, SUPT6H, SUPV3L1, SURF6, SUZ12, SWAP70, SWI5, SYCE1, SYF2, SYMPK, TACC1, TADA3, TAF1, TAF11, TAF12, TAF1B, TAF1C, TAF1D, TAF2, TAF3, TAF4B, TAF5, TAF6, TAF7, TAF9, TARBP2, TARDBP, TATDN3, TBL1XR1, TBL3, TBP, TBX3, TCEA1, TCEA3, TCERG1, TCF20, TCF3, TCF7L1, TCOF1, TDP1, TDP2, TDRD3, TELO2, TERF1, TERF2, TERF2IP, TEX10, TFAM, TFCP2L1, TFDP1, TFE3, TFEB, TFIP11, TGS1, THOC1, THOC2, THOC3, THOC5, THOC6, THOC7, THRAP3, THYN1, TIAL1, TIMELESS, TJP2, TLE4, TLK1, TLK2, TMEM33, TMF1, TMPO, TNPO1, TNPO3, TOE1, TONSL, TOP1, TOP2A, TOPBP1, TOR1A, TOR1AIP2, TOX4, TPP2, TPR, TPX2, TRA2A, TRA2B, TRIM24, TRIM26, TRIM27, TRIM28, TRIM35, TRIOBP, TRIP12, TRIP4, TRMT112, TRMT5, TRMT6, TRRAP, TRUB1, TSC22D1, TSEN2, TSEN34, TSG101, TSLIG3B, TSN, TSNAX, TSR1, TTC5, TTF1, TTF2, TULP3, TUT1, TXLNG, TXNDC9, TXNL1, TXNL4A, TYMS, U2AF1, U2AF2, UACA, UBA1, UBA2, UBA5, UBE2I, UBE2L3, UBE2N, UBE2O, UBE2Q1, UBE2Z, UBE3A, UBE3C, UBE4B, UBLCP1, UBP1, UBQLN1, UBQLN2, UBQLN4, UBR2, UBR4, UBR5, UBTF, UBXN4, UBXN6, UBXN7, UCHL5, UFM1, UFSP2, UHRF1, UNC45A, UNG, UPF1, URB1, USF1, USP10, USP15, USP22, USP28, USP36, USP39, USP4, USP48, USP7, USP8, UTF1, UTP14A, UTP15, UTP18, UTP20, UTP23, UTP25, UTP3, UTP6, UXT, VAPA, VBP1, VCP, VHL, VIM, VPS25, VPS36, VPS37A, VPS72, VRK1, VRK3, WAC, WASL, WBP11, WBP2, WBP4, WDHD1, WDR11, WDR12, WDR18, WDR26, WDR3, WDR33, WDR4, WDR43, WDR46, WDR48, WDR5, WDR55, WDR62, WDR74, WDR75, WDR77, WDR82, WIZ, WRNIP1, WTAP, WWP2, XAB2, XPO1, XPO4, XPO5, XPO6, XPO7, XPOT, XRCC1, XRCC4, XRCC5, XRCC6, XRN2, YAP1, YBX1, YEATS4, YLPM1, YTHDC1, YTHDF2, YWHAE, YY1, ZC3H13, ZC3H14, ZC3H15, ZC3H18, ZC3H8, ZC3HAV1, ZC3HC1, ZCCHC8, ZFP57, ZFR, ZGPAT, ZMPSTE24, ZMYM2, ZMYM3, ZRANB2, ZWINT, ZYX

Column: 41467_2021_22181_MOESM14_ESM.xlsx-SupplFig3E-Unnamed_12
Genes (364): ABI1, ABI2, ABL2, ACOT13, ACTN4, ACTR10, ACTR1A, ACTR1B, ACTR2, ACTR3, ACTR6, ADD3, AKAP12, AKAP13, ALMS1, ANK3, ANLN, ANXA11, APC, ARFGEF2, ARHGAP21, ARHGEF18, ARHGEF2, ARL2, ARL3, ARL6, ARL6IP5, ARL8A, ARL8B, ARPC1A, ARPC1B, ARPC2, ARPC3, ARPC4, ARPC5, ARPC5L, ASPM, AURKB, BAIAP2, BCCIP, BCL2L1, BICD2, BIRC5, BIRC6, BRCA2, BRCC3, CALM1, CAMSAP1, CAMSAP3, CAPZA1, CAPZB, CC2D1A, CCDC124, CCDC6, CCDC88A, CCNB1, CCT4, CCT5, CCT8, CD2AP, CDC42, CDC42EP4, CDCA8, CDK1, CDK2, CDK5RAP2, CDK5RAP3, CDK6, CENPV, CEP43, CEP55, CEP57, CEP63, CEP72, CETN2, CETN3, CFL1, CFL2, CHD4, CHEK1, CKAP2, CKAP4, CKAP5, CLASP2, CLNS1A, CLTC, CNOT12, CNTROB, COBL, CORO1B, CORO1C, COTL1, CROCC, CTDP1, CTNNA1, CTNNAL1, CTNNB1, CTTN, CTTNBP2NL, CUL7, DAG1, DBNL, DCLK2, DCTN1, DCTN2, DCTN3, DCTN4, DCTN5, DDX11, DEF6, DHX9, DIDO1, DLG5, DLGAP5, DMD, DNAJC24, DNAJC7, DPYSL2, DSP, DST, DYNC1H1, DYNC1I2, DYNC1LI1, DYNC1LI2, DYNLL1, DYNLL2, DYNLRB1, ECT2, EIF3A, EML4, EPPK1, ERCC2, EVI5, EZR, FBLIM1, FERMT2, FGD1, FKBP4, FLII, FLNA, FLNB, FLNC, FNBP1, FNBP1L, FSCN1, FSD1, GNAI2, GNAI3, GOLGA2, GPHN, GSN, GTSE1, HAUS1, HAUS2, HAUS3, HAUS4, HAUS5, HAUS7, HAUS8, HCK, HNRNPU, HOOK1, HOOK2, HOOK3, HSPA1A, HSPA2, HSPB1, IFT20, IFT80, IK, INCENP, INPP5D, INPPL1, IVNS1ABP, JUP, KATNB1, KBTBD8, KIF11, KIF14, KIF15, KIF18B, KIF20A, KIF20B, KIF22, KIF23, KIF2A, KIF2C, KIF3A, KIF4A, KIF5B, KIFC1, KLC2, KLC4, KNTC1, LASP1, LIMA1, LLGL1, LRWD1, MACF1, MAD1L1, MAD2L1, MAEA, MAP2K1, MAPK1, MAPRE1, MAPRE2, MARCKS, MARCKSL1, MARK2, MASTL, MCPH1, MICAL1, MMS19, MSN, MTA1, MTSS1, MYCBP2, MYH9, MYO10, MYO18A, MYO1E, MYO9B, NAV1, NDE1, NEDD1, NEK7, NF2, NPM1, NSFL1C, NSUN2, NUBP1, NUDC, NUDCD2, NUMA1, NUP62, NUP85, NUSAP1, ODF2, PACSIN2, PAFAH1B1, PARD3, PARVB, PCM1, PDCD6IP, PDE6D, PDLIM1, PDLIM7, PDXP, PFN1, PIN4, PKN2, PKP4, PLEC, PLEKHA7, PLK1, PNP, PPP1R12A, PPP1R12C, PPP1R18, PPP1R9B, PPP2CA, PPP2CB, PPP4C, PPP4R2, PRPF19, PSRC1, PTK2, PTPN23, PXN, RAB3IP, RAB8A, RABGAP1, RACGAP1, RAD18, RAD51, RAE1, RAI14, RANGAP1, RBBP6, RCC2, RDX, RHOA, RIF1, ROCK1, ROCK2, RPS3, SBDS, SCYL1, SHCBP1, SHROOM2, SIPA1L1, SIRT2, SKA1, SLAIN2, SLMAP, SMTN, SNCG, SNTA1, SNTB2, SPAG5, SPECC1L, SPICE1, SPIN1, SRC, STMN1, STOML2, STRBP, SWAP70, SYMPK, TACC1, TACC3, TBCA, TBCB, TBCD, TBCE, TCP1, TERF1, TLK2, TLN1, TLN2, TMOD3, TOPBP1, TOR1A, TPM2, TPM4, TPPP3, TPR, TPX2, TRIOBP, TRIP10, TRIP4, TSG101, TUBA4A, TUBB, TUBB3, TUBB4B, TUBB6, TUBGCP2, TUBGCP3, TUBGCP4, TWF1, TWF2, TXNDC9, UACA, UBR4, UBXN6, UNC119, USP33, UXT, VASP, VCL, VIM, VRK1, WASF1, WASF2, WASL, WDR1, WDR11, WDR35, WDR47, WDR62, YES1, ZW10, ZYX
